Paper: PMC9681755
Source: Rummagene, which extracts columns of genes from supplementary tables. Genes are given as human symbols even where the study used another organism, and not in the table's order.

Column: 41416_2022_1979_MOESM1_ESM.docx-1-
Caption: We identified alterations with >2% prevalence in BAP**1**  Supplementary Information
Genes (47): RB1 SUFU KRAS LRP1B CTNNB1 ARID2 CDKN2A CREBBP ERBB2 NF2 EGFR MYC EPHA3 DNMT3A KMT2D KMT2C PTCH1 PDGFRA BAP1 RAD21 BRCA2 PTEN SOX2 PTCH2 SF3B1 ATM PDGFRB LZTR1 TP53 SETD2 MUTYH GLI1 TERT STK11 PBRM1 MTAP SPTA1 RICTOR FGFR3 ASXL1 CDKN2B ARID1A ALK TET2 CSF1R FBXW7 CHEK2

Column: 41416_2022_1979_MOESM1_ESM.docx-2-
Caption: We identified alterations with >2% prevalence in BAP**1**  Supplementary Information
Genes (44): ALK MYC RB1 ASXL1 KRAS SUFU PTCH2 CHEK2 STK11 RICTOR CREBBP FGFR3 ATM PDGFRB PTCH1 GLI1 BRCA2 TERT TET2 SOX2 LRP1B SETD2 NF2 CSF1R MTAP CDKN2A DNMT3A PDGFRA RAD21 ARID2 CDKN2B TP53 EGFR EPHA3 PTEN PBRM1 KMT2C NSD3 ERBB2 CTNNB1 FBXW7 SF3B1 MUTYH BAP1

Column: 41416_2022_1979_MOESM1_ESM.docx-3-
Caption: We identified alterations with >2% prevalence in BAP**1**  Supplementary Information
Genes (51): EGFR RAD21 FAT1 SETD2 CSF3R KRAS LZTR1 PTCH2 GRIN2A SUFU NOTCH4 PDGFRA ALK KMT2C NF2 CIC BAP1 TET2 ASXL1 CDKN2A PTEN GLI1 SPTA1 ERBB2 CHEK2 DNMT3A FGFR3 CTNNB1 LRP1B PDGFRB PIK3CA PTCH1 KMT2D PBRM1 FOXP1 FBXW7 STK11 CSF1R MUTYH SOX2 ARID1A SF3B1 CREBBP CDKN2B MYC MTAP BRCA2 TERT TP53 ATM RB1

Column: 41416_2022_1979_MOESM1_ESM.docx-4-Gene1; 41416_2022_1979_MOESM1_ESM.docx-5-Gene1
Caption: We identified alterations with >2% prevalence in BAP**1**  Supplementary Information
Genes (8): MTAP RB1 EPHA3 TERT MYC CDKN2B CDKN2A BAP1

Column: 41416_2022_1979_MOESM1_ESM.docx-4-Gene2
Caption: We identified alterations with >2% prevalence in BAP**1**  Supplementary Information
Genes (10): NF2 TERT MTAP KRAS RAD21 RB1 CDKN2B TP53 SETD2 PBRM1

Column: 41416_2022_1979_MOESM1_ESM.docx-5-Gene2
Caption: We identified alterations with >2% prevalence in BAP**1**  Supplementary Information
Genes (9): PBRM1 RAD21 TERT KRAS SETD2 CDKN2B NF2 MTAP TP53

Column: 41416_2022_1979_MOESM1_ESM.docx-6-Gene1
Caption: We identified alterations with >2% prevalence in BAP**1**  Supplementary Information
Genes (5): MTAP SETD2 CDKN2B CDKN2A BAP1

Column: 41416_2022_1979_MOESM1_ESM.docx-6-Gene2
Caption: We identified alterations with >2% prevalence in BAP**1**  Supplementary Information
Genes (6): PBRM1 NF2 CDKN2A SETD2 CDKN2B MTAP

Column: 41416_2022_1979_MOESM1_ESM.docx-7-Gene1; 41416_2022_1979_MOESM1_ESM.docx-8-Gene1
Caption: We identified alterations with >2% prevalence in BAP**1**  Supplementary Information
Genes (5): BAP1 CDKN2B CDKN2A MTAP ATM

Column: 41416_2022_1979_MOESM1_ESM.docx-7-Gene2
Caption: We identified alterations with >2% prevalence in BAP**1**  Supplementary Information
Genes (7): RB1 PBRM1 SETD2 BAP1 TP53 TERT KRAS

Column: 41416_2022_1979_MOESM1_ESM.docx-8-Gene2
Caption: We identified alterations with >2% prevalence in BAP**1**  Supplementary Information
Genes (5): TERT BAP1 TP53 SETD2 PBRM1

Column: 41416_2022_Article_1979.nxml--Gene
Caption: pleural and peritoneal mesothelioma were identified. In pleural mesothelioma, Group 1 had alterations in CDKN**2**  Selected alterations in peritoneal mesothelioma patients split according to the groups defined in the tiles plotNF2MTAPTP53SETD2PBRM1TERTTET2DNMT3APTENBRCA2STK11KRASRB1
Genes (13): KRAS PBRM1 SETD2 TP53 TERT NF2 PTEN DNMT3A MTAP BRCA2 RB1 STK11 TET2
